Paper: PMC10980740
Source: Rummagene, which extracts columns of genes from supplementary tables. Genes are given as human symbols even where the study used another organism, and not in the table's order.

Column: 41467_2024_47067_MOESM8_ESM.xlsx-Figure_4d-Cytokine_Quantification_via_ELISA_pg_mL
Genes (5): CCL1, TNF, IL6, IL18, IFNB1
